Paper: PMC7403831
Gene lists read by software from the paper's tables and supplementary files (Rummagene). Names were converted to human gene symbols, whatever the organism studied; row order is not kept.

Column: CTM2-10-e53-s001.doc-6-Oncogene
Caption: Supporting information  Click here for additional data file
Genes (18): KEAP1 PTPRD KRAS SMARCA4 PREX2 FAT1 NF1 TET2 KMT2C LRP1B FAT3 DNMT3A ATM EPHA6 TSC1 STAG2 TP53 SPTA1
